Gene lists read by software from the paper's tables and supplementary files (Rummagene). Names were converted to human gene symbols, whatever the organism studied; row order is not kept.

Genes (8): C12orf57, C2, C3, C4A, C5, C6, C7, C9
Column: aging-13-202783-s003.xls-Table_S1-Unnamed_2
Caption: Eight age-informative DNA methylation markers containing 44 CpG sites (**Supplementary Table 1**)

Paper: PMC7993733
